Gene lists read by software from the paper's tables and supplementary files (Rummagene). Names were converted to human gene symbols, whatever the organism studied; row order is not kept.

Genes (80): OPRM1 CNTNAP2 PPP4R1 NAALADL2 C6orf89 FARS2 ZNF704 ZNF384 DAB1 MTMR14 PTPRD WNT3 ANKS1B MYO18B JMJD1C ADGRV1 ELL TPRG1 TACC1 FAM20A TCF4 IGF1 VCAM1 PARD3 OBSCN EPHA10 MAML3 DNAH5 FAM13A CPM SVOPL PAPPA STAT6 GRIN2B PLGRKT SPOCK1 PARVA KIAA1549L DDX42 PTPRN2 NCKAP5 CACNG3 GIMAP8 RAD50 CTNNA2 ATRNL1 PREX2 FAM110B PODXL MS4A4E RIN3 DOCK2 WDPCP MEGF11 ROBO1 WWP2 HERC1 OTUD5 DPYD NDRG4 GPC5 NDST3 MAML2 ERBB4 KCNU1 SETBP1 KLF12 XXYLT1 CSMD3 RECK SBF2 CPEB1 CIART PLXNA2 CTIF MGMT USH2A GRID2 PPP2R2A ADAMTSL1
Column: 1471-2164-13-477-S9.xlsx-Sheet1-Unnamed_5
Caption: differences in the CT analysis (417) almost doubles those found in the GT analysis (26**9**)  Additional file 9 Filtered SNPs unique to the cell line targeting gene loci containing a coding sequence. Filtered SNPs unique to the cell line targeting gene loci containing a coding sequence  Click here for file

Paper: PMC3473256
